Source: Rummagene, which extracts columns of genes from supplementary tables. Genes are given as human symbols even where the study used another organism, and not in the table's order.

Genes (1584): ATP6V1G1, ARHGAP15, S1PR4, GPCPD1, REXO2, CCR7, MYLIP, MYL12A, YEATS4, NDUFB7, APBA2, CBX6, NAP1L4, FBXW5, LDHB, PRDX1, PAIP2, NANS, INTS10, COX7A2, TSC22D3, NMT1, RCAN3, POLR2J, ARGLU1, IFI16, SRSF3, USP47, DGUOK, HSPA5, SATB1, SERBP1, NDUFB4, TLE3, CNOT6L, NEDD8, FOSL2, EML4, LLPH, ISG20, ANXA2R, PTP4A2, CITED2, NUCKS1, NDUFB5, RPS27L, RPA3, EIF1, APOL6, STAT4, GPR155, CD46, AMD1, SEPTIN1, NDUFA11, CYTH1, ARL2, EEF1A1, IFI6, MRPL51, GNLY, TNFSF13B, GRK5, RBL2, POLR3E, CMTM7, SOCS1, CXCL2, GPR132, IVNS1ABP, INPP4A, PYHIN1, CD53, CHMP5, ERICH1, RNF138, ACTB, SUB1, DUSP1, RBM38, IFT38, ATM, XRCC5, BBX, ATP5PD, WNK1, CDK2AP2, MORC3, NABP1, NOP58, EPC1, FYB1, KLHL36, GMFG, RPL24, THEM4, ZNF331, HNRNPA0, IPCEF1, PPP1R2, RGS10, USP33, SEC11C, MRPS33, HNRNPA3, RAB22A, RBX1, RAPGEF6, MTLN, MT-ATP6, CSTB, RGL4, ODF2L, MICOS13, SUMF2, GSTK1, NFKB2, NTMT1, MRPL14, NSD1, HNRNPD, LMAN1, ARHGAP45, ZNHIT1, BRI3, DEAF1, COA4, PFN1, FBLN5, ASF1A, ARHGEF3, R3HDM2, IRF3, GPX1, ATP5PF, MRPS10, SHFL, GRAMD1A, KLF3, AKR1B1, ACAT1, GIMAP4, SUMO2, MAL, FKBP8, ARL6IP1, PCM1, CKLF, PDE3B, TNFSF10, CCNL1, HERC6, OAZ1, CNBP, PHF20L1, RSF1, NDUFA1, RAC1, ATOX1, RPL37A, MRPL33, OGA, BIRC2, BANF1, DPY30, TSHZ2, RCSD1, NAMPT, ELOB, RIF1, MDM4, FOXN3, TRMT13, CALM1, TMIGD2, CD96, SAT2, ABCF1, PTPN4, NDUFS2, EIF2S2, RELB, DNMT1, EIF2AK2, TUBB4B, TAOK3, RANBP2, THYN1, NAA20, SRP9, MTERF4, IFNAR1, SARAF, IFI35, AIDA, HLA-E, TMEM230, YBX3, RAP1B, DNAJC2, S1PR1, ATP5F1E, ATP6V1F, HTATIP2, RNF168, RPLP0, KLRB1, PSMA1, CD48, NMI, PSMB9, TTC1, ETV6, AP2B1, SPOCK2, FYTTD1, SSNA1, IL2RG, BNIP3, ETHE1, OXLD1, IDI1, GLTP, TMEM106B, BCL2, BBLN, RPA2, GLRX, ETS1, CALM2, ATP5MC1, SUZ12, PARP11, MTFP1, UBAC2, TSPYL2, ZC3H8, PNPLA8, LETMD1, MYG1, ENSA, DEK, RPS6, NUDCD2, C2orf68, UBXN1, USP16, RNF213, CAPZB, NDUFB1, CHD4, STT3B, GABARAPL1, IL32, BAG1, FTH1, EIF6, FIS1, ZNF91, SELENOH, RFC1, DDX18, EIF4H, KPNB1, LBH, RPL39, COMMD3, VAMP2, COX7C, CNIH4, VPS28, STAT2, PTPN7, ELF1, COXFA4L3, PIGX, SLC25A3, CD37, CAMK4, CBX7, EIF1B, GIMAP2, HIF1A, IFITM2, IMP3, UPP1, ARL6IP4, MT-ND5, SPAG7, PSMA3, CANX, STOML2, SRSF11, SRRM1, UBE2N, CREBZF, APBB1IP, JAK3, RNF181, SEPTIN9, MLLT3, JAK1, TZMP1, SRSF7, CD5, RPS3A, XBP1, CNP, RHOH, COX5B, RPL36A, C19orf25, CNN2, GIMAP6, ITK, GOLGB1, TMSB10, ATP1A1, ADAR, MRPL43, CLIP1, HIVEP2, OST4, ERAP2, ST3GAL1, GIMAP7, NDUFS8, TNFRSF14, PPP4C, PNN, GMCL1, GNAS, PDE4D, LY6E, SYNRG, KAT6A, C1orf162, SRPK2, TRADD, RPL7, TRAM1, BCLAF1, TAGAP, MRPS6, PHF3, TGFBR2, TRAPPC1, MORF4L1, KCTD20, S100A8, CD63, RNASET2, ORMDL3, PRKCH, SH3YL1, EBPL, NICOL1, PLK3, EHD4, HBB, SHPRH, RGS1, TMEM243, PCNP, MIDN, NOSIP, NOP10, ATP5F1D, SYNE2, CCND3, IFIT5, PPP1CA, DRAP1, SNRPE, KMT2E, PPP2CA, YPEL2, PNRC1, ARL5A, IFITM1, PSMA5, VASP, CCDC66, RNF125, LYZ, NOL7, SETX, STUB1, ZC3HAV1, B4GALT1, ADPRM, UBE2V2, TMEM259, NKTR, SLCO3A1, FAM133B, PPP1R3E, CXCL8, CXCL3, NDUFV2, NR4A2, H4C3, CD164, RPL4, TC2N, CD47, PMEPA1, TTC14, MTRFR, PRNP, USP15, TRAT1, CCND2, ODC1, WSB1, TIMP1, NAP1L1, SON, SP110, MRPL52, MAPRE1, HNRNPA1, PELI1, UQCRFS1, CHD9, GADD45GIP1, WDR83OS, TM9SF3, TMEM59, JUN, PHF1, PDE4B, TLK1, EPB41, PHPT1, DNAJC3, B2M, BCAS2, XAF1, UBL5, ELK4, RSRC2, TMEM256, TYROBP, LSM4, CD247, YIPF5, ERGIC2, LONP2, MKKS, IFI44, OAS2, SSH2, TYMP, NDUFB2, EMP3, MT1G, LSM6, EVL, ARHGAP30, ORMDL1, SLC25A37, TNRC6B, DKC1, ESCO1, SNRNP27, RHOF, FTL, STMN1, BCL7B, CEBPZOS, LGALS3BP, PPP4R3A, MGAT4A, ZFP36, COX5A, FNTA, MPHOSPH8, CHD2, BLOC1S1, PLEKHB2, RNMT, HDDC2, WBP11, PHF14, EIF5, ANKRD36, SMC1A, NDUFA2, TREX1, CASP1, ARF6, OARD1, MZT2A, SNRPF, CCDC57, HNRNPU, WIPF1, CUTA, ATP6V0E1, APOL3, SPCS1, HPCAL1, CDKN2D, MRPL47, PRMT1, TPP1, MT1E, CRLF3, SERF2, DHPS, CASP4, ANXA11, HLA-F, EPRS1, CD44, ICOS, RPS7, PSMA7, DPM3, B3GAT3, SUPT16H, SET, HBP1, CARD16, SERINC3, RAD21, SNRPG, MTCH1, FOXP1, KNOP1, ARLN, NFE2L2, SELL, RPL23, SMC3, VIM, CSRNP1, ERP29, RHOG, ADSS2, NDUFC2, RILPL2, S100A4, MTHFD2, CCL3, GYPC, VBP1, CLEC2B, NELL2, CD55, EIF3L, TMEM160, TOMM22, ZMAT2, KLF6, SDF2L1, UBQLN2, EVI2B, SEC61G, VMP1, C1orf56, CCDC85B, ATXN7, ANAPC13, USF2, LRP10, UBL3, ZNF581, SMARCC2, ECHS1, RPL37, MVP, RPS16, DMAC1, NT5C3A, FAM50A, POLR3GL, CEBPZ, KDM6B, XRN2, LINS1, ZFP14, CEBPB, CTSL, PSME2, TXNL1, METAP2, ISG15, COX6A1, DDX27, MORF4L2, WDR74, LSP1, PSME1, BZW1, RHBDD2, LGALS8, ARPC5, H3-3A, RBCK1, ANKZF1, IKZF1, SDAD1, RSBN1L, PRDX3, FYN, CORO1A, RASGRP1, SAMD9L, DYNC1I2, CARD8, FGD3, OPTN, SLC39A8, IER2, OCIAD1, NDUFC1, HSP90B1, GCHFR, AP3M2, LYSMD2, ZNF302, S100A9, COTL1, CD27, DNPH1, SEMA4D, SOCS3, SMIM11, DYRK2, RDH14, PSMB6, C9orf78, GLIPR1, DENND2D, PTGER4, SELENOF, GABARAP, CWC25, GABARAPL2, LUC7L3, SNU13, TNFAIP3, BCL11B, LYRM2, UBC, ARMH1, ZFAND5, VPS35, RPS2, CBLB, CYTIP, TRIM22, RPS3, JUND, SIRAL2, NUCLEOLIN, DDT, RPAP2, SORL1, DUT, TGIF1, ZNF644, RPS6KA5, SSR1, GBP1, CFL1, CACYBP, NECAP2, PDK1, POU2F2, CAPZA2, ZNF638, UBE2L6, UBALD2, MX1, MT-CO2, SNX9, SLC30A7, EIF5B, MT-ND4L, THOC2, TMA7, MCUB, RHEB, MBNL1, PRR13, SH2D3A, TMSB4X, CPNE1, PRMT2, PPP2R5C, ATP2B1, USP3, BAZ1A, RBM17, PLAC8, JOSD1, IFT25, UPF2, FCMR, FBXL15, IFIT3, SKIL, CDC42, OAS3, GTF2H5, PMF1, ZFP36L2, SLC71A1, ZNF292, ATP5IF1, SH3BGRL, TES, NHP2, C16orf54, MTIF3, FDPS, TBC1D15, ROMO1, COX6B1, UBB, CD3E, VAMP5, TMEM258, LCK, ANXA1, PHF11, ECH1, SNX17, NUDT4, SEC11A, MRPL54, PRELID1, NUB1, PDCD5, GIMAP5, NAA38, PHYKPL, SYAP1, GTF3A, TRA2A, TSPYL1, LPIN2, TLE4, NUCB2, ANP32E, TPI1, ICAM3, DNAJB6, SOD1, LUZP1, ARL4A, ZNF766, CYSLTR1, EMB, H3-3B, TALDO1, SLA, WDR54, ZFP36L1, MT1X, CASP8, H2AZ2, HNRNPF, MT-ND2, DDX3X, HDAC1, SELENOT, NKG7, PARP9, DPM1, COPS9, HCST, TNIK, PPA1, APOL2, ABHD17A, ZNF394, EZR, TCF25, PIM3, PRDX6, MITD1, TMEM203, TMPO, HSPE1, EIF3A, RBMX, TGOLN2, COA1, EPM2AIP1, FXYD5, CREB1, ARID4A, VPS36, BAX, CEP135, ALG13, IRF7, PAG1, TGFB1, NAXE, BDP1, HSP90AA1, CCSER2, IFI27L2, SH3KBP1, STING1, SERINC1, SLC38A1, LNPEP, CALM3, SRSF2, KRCC1, LSM7, ZBTB1, STRAP, TRMT112, LAMTOR2, PABPC1, BIRC3, SERPINB6, RPL6, DGKZ, CALR, DCAF7, ATRX, UQCC2, H2AZ1, SNX6, TNFRSF25, TNFAIP8, LAPTM5, CD99, PCGF5, MAP1LC3B, PRDX5, TBCA, TMEM123, COX8A, NOP16, TMEM50A, TMEM245, UBE2A, DAZAP2, MED30, DARS1, PCBP1, DTNBP1, ZEB1, ENO1, DNAJC1, CIRBP, SF1, EGLN2, KMT2A, ACAP1, ANKRD36C, TMF1, PDCD4, IL10RA, NCF1, TMEM126B, NDUFA13, GPBP1, TBC1D10C, CYCS, CSDE1, LARP7, SAMD9, ZNF32, S100A11, PDIA3, RNF187, RPL12, PSMG4, CCL2, RPSA2, ISCA1, TOP1, SYNE1, SDCBP, TTC3, PLSCR1, PTPN1, LIMD2, TUBB, RALA, LDHA, PLAAT4, GADD45B, EDF1, PRKCA, CMTM8, SIGIRR, MPRIP, FKBP2, MYL12B, RBIS, CAPZA1, ZNF101, IL4R, CHMP1B, HMGN2, MEAF6, PSMB2, A1BG, ARPC2, UBE2B, LMNA, ANK3, SETD2, PET100, PARP14, DDX21, CTSB, DDX6, NDUFAB1, DENR, CSK, LPIN1, TBCB, HNRNPUL1, NFKB1, PPDPF, PDCD6, RBM6, RIPOR2, TXNRD1, TRIP11, CHD3, HERC5, NDUFS6, PHB1, ANP32A, PPIA, ATP1B3, HMGA1, PGAP1, CBX5, MZT2B, R3HDM4, CENPC, AAK1, IFI44L, SEPHS2, LEPROTL1, RSL24D1, WTAP, TMEM219, HSPA8, ARL4C, SUN2, GBP2, CHCHD2, PTGES3, KLHDC3, ARAP2, GSDMD, PIM1, PPIB, TNRC6C, TRIM56, RPS19, SAT1, TMED10, REX1BD, VDAC1, CLN8, SRGN, DDX24, BEX3, GZMM, SDHA, HSPA9, STK4, ITGB2, SH3BGRL3, NINJ1, TARBP1, PPP1R18, RASSF5, CD69, CLEC2D, CMPK2, DYNLT3, GPR183, RBM8A, ALDOA, MKRN1, SHOC2, HNRNPH1, GBP4, ANKRD12, PDE7A, BUD31, SRSF4, PA2G4, IFIT2, SUCLG2, DYNLT1, PIK3R1, RPS24, PGK1, TSTD1, PDIA6, KDSR, CMSS1, USP10, THRAP3, PRXL2C, HMGN3, BTN3A1, STMN3, HECTD1, UGP2, MPLKIP, YWHAZ, EMD, SCML1, ANXA2, KDELR2, ABLIM1, ABRACL, PARP1, MPC2, ARPC5L, EIF4A1, CSNK2B, FAM177A1, FBXO21, SPTBN1, DNAJC19, RDH11, ITM2B, PKM, FNBP1, LBR, EPSTI1, RPLP1, ITPKB, MT-CYB, HEBP2, DNTTIP2, SYTL3, KRTCAP2, ELL2, SERPINB1, MYC, TXN, HERPUD2, TXK, METTL5, SMAP2, PRPF38B, NFKBIA, RIC3, SOD2, ARHGAP9, DDX5, CD7, NHLRC3, UCP2, TRMT10C, FHIT, KTN1, AP2S1, PRR4, EIF4E, NSMCE1, SBDS, EIF4G2, GAPDH, TNFRSF1B, GBP5, RPL34, CRIP1, GNG2, ATP6V0B, IFRD2, MAP3K2, CNPY2, NDUFA3, SNRPD2, ATP5F1A, PBXIP1, OGFR, MGAT1, G3BP2, LY96, FKBP11, S100A10, HINT1, GOLGA4, C15orf61, TOB1, CCL4, JAGN1, IFIT1, METTL23, NME3, TAGLN2, CREM, RALBP1, MX2, LPAR6, KDELR1, SESN3, CYTH4, RPL17, RAN, RSRP1, SAMSN1, UQCRH, TTC39C, AKR1A1, PLPBP, SMCHD1, MT-ND1, APRT, ARHGDIA, PHIP, GTF2I, DGKA, RBM26, IL1RN, NR3C1, HLA-B, CXCL5, BACH2, TRIM27, IRF2BP2, PURA, MRPS18B, HLA-DRA, MYADM, IER3, ACTR3, DDIT3, ORMDL2, ZNF267, DDX46, ARRDC3, FLOT1, SRSF6, TMEM204, PSMB8, PPP1R15A, SLC25A6, METTL26, ARID4B, CCDC90B, MLX, ADD3, POLR2L, CBX1, P2RY8, CBX3, XRN1, UBE2D3, MRPS5, CHRAC1, HELZ2, ATP5MK, TSPO, MRPS31, IGBP1, ARHGEF1, ANP32B, THOC7, NGDN, CD52, STAT3, SLC25A5, RAB10, ZRANB2, TECR, TPR, YME1L1, LAT, GSPT1, GPR171, BTG1, HNRNPM, YWHAB, STAU1, PNPT1, EXOSC8, NR1H2, EIF2A, COX17, HMGB2, IFNAR2, AKIRIN1, TWF2, IL27RA, ZNF791, PGRMC2, DCTN6, FLT3LG, MSL3, LYPD3, GPSM3, CD3G, CCNG1, RAP2C, PRKACB, YPEL3, RNF139, CSGALNACT1, SAR1A, MRPL34, CD59, IRF1, SAP18, LAMTOR4, U2AF1, MANF, NXT1, DDX17, NRDC, LARS1, JARID2, RAD23A, MARCHF6, PIM2, IL7R, ICAM2, TCEAL8, SP100, TRAF3IP3, MAPK1IP1L, RBM39, RBM23, PAFAH1B1, MAST4, NUCB1, NFKBIZ, U2AF1L4, CTSS, MT-CO3, CAP1, TUBA4A, POLD4, KIF5B, RGCC, GPRIN3, COPS2, RPL10A, PARK7, BTG2, GUK1, NASP, RNASEH2C, DUSP2, CDKN1A, TPM4, PCSK7, NDUFS5, TUBA1B, EIF4B, NPC2, IL16, PTMA, RALGAPA1, RSL1D1, VPS13C, MGST3, TMEM134, PFKFB3, PSMD7, DNAJB9, RABAC1, VPS37B, MPG, RPL10, AKAP13, TMED2, FUS, MARCKSL1, PAXX, LAPTM4A, GNB5, JUNB, HIGD2A, ZNF224, TRIM69, CLPP, SLC2A3, CCL5, RNPS1, TAPBP, RPS20, FBXL3, ADTRP, PHLDB3, PCED1B, PSMA4, ABHD14B, PAICS, REL, PRDM2, PNKD, RPL13A, HGSNAT, ATP5MF, MT1F, THAP11, BTN3A2, BIN1, C1QBP, LEF1, SLC38A2, CHMP4B, HLA-C, MCL1, KIF2A, SELENOM, EIF2S3, COX4I1, RPL27, AIF1, IL1B, PPP1CB, DYNLRB1, DCXR, OXNAD1, ARHGDIB, NDFIP1, PIH1D1, DNPEP, CFLAR, PIN4, DNAJB1, RANBP1, PSIP1, GPI, CHMP2A, EIF3J, RPS26, ARL14EP, PKIA, BAZ1B, DNAJA1, DDRGK1, CCT6A, ACTG1, ETF1, CELF2, LAGE3, TNIP2, PPM1K, FMNL1, NDUFAF3, EIF3H, FAM107B, EMC7, PRDX2, POLR2I, SKP1, CDC26, OSER1, STX5, RPSA, TMEM147, PIP4P1, SAMHD1, CYLD, SRSF1, SNX3, IL6ST, CCDC59, LSM2, MT-ND4, P2RY10, PYURF, MAP7D1, RNF5, RBM3, STAT1, RPS21, BIN2, WHAMM, ANXA5, CD2, RNF149, CFAP97, REEP5, VAPA, ISCU, CD3D, RNASEH2B, MAF1, AZIN1, NCK2, PSMB3, EEF2, IRF2, MT2A, SLC39A10, SEPTIN6, DOCK8, RTN4, NFATC2IP, STK17B, NSD3, PTPRCAP, TMBIM6, JMJD1C, ATP5MC2, SEPTIN7, PTPRC, DDIT4, CYBA, PFDN4, TRABD2A, RPS4X, PGAM1, BATF, KLF2, CLIC1, BNIP3L, YIPF4, PNISR, KRAS, BRD3, ATP5MJ, CLK1, DAD1, CXCL1, TUBA1A, HSP90AB1, CHURC1, RSAD2, GBP3, IMPDH2, HM13, ITM2A, SC5D, ZBTB35, ATP5ME, OAS1, RAB5A, TCF7, SPCS2, CALCOCO2, DTX3L, ARPC3, TXN2, SRSF5, SNX2, TMEM14B, YBX1, YPEL5, GDI2, RASGRP2, CHD1, NMRK1, ACTN1, ERH, UBXN4, PSMB10, TBL1XR1, MYL6, KLHL24, COA6, HAPLN3, BRD7, RPL15, RPS4Y1, LSM10, SQSTM1, SREK1, MIF, CYBC1, TRABD, GPANK1, MED10, SRM, DCK, TAF4B, GSTO1, KARS1, RB1CC1, SFPQ, JTB, RPL5, SLFN5, BCL2A1, ING3, BLOC1S2, SRP14, ZMYM2, COPE, UQCR10, MRPS14, GSTP1, F5, PIK3IP1, HDAC2, MRPS21, PHF20, GNG5, POLR2J3, POLR2K, HSPB1, AURKAIP1, SNRPB, LRRFIP1, LITAF, HCLS1, TSC22D4, EIF1AX, PTP4A1, FCER1G, RBMS1, PCMTD1, PRKX, ZNF22, USP36, AP1S2, SGK1, BST2, NSMCE3, SMDT1, DBI, OSBPL8, SRI, ARID5A, CFDP1, CLNS1A, HSPH1, NDUFB10, IFNGR2, PASK, SELENOK, TMEM179B, CHST12, RFTN1, ARF4, NARF, RPS6KA3, HP1BP3, PPP1R12A, CDC42SE2, CXCR4, HERC4, MRPS34, LYST, LTB, IFRD1, HLA-A, MRPL18, N4BP2L2, PITPNC1, GIMAP1, CDC42SE1, ARRDC2, TXNIP, MAT2B, NDUFB3, IDS, CCNH, H1-10, OCIAD2, INSIG1, MAD1L1, PPIL4, ARID5B, MBP, PSMG2, SEC61B, TLE5, HMGXB4, MYH9, MATR3, S100A6, TAP1, MRPS25, HNRNPDL, RORA, ZNF207
Column: 41467_2022_30893_MOESM8_ESM.xlsx-CD4_Naive-Gene_symbol
Caption: MAST in each of the major cell types and their subcell types (Supplementary Data **5**)  Supplementary Data 5

Genes (1770): MRPL51, BATF, DOCK8, PRDX5, AP2B1, PIP4K2A, SRSF3, RNMT, SLC25A5, ECHS1, MTFP1, NDUFA11, ARHGDIB, TPR, RSRC1, OGFR, VPS37B, CD84, HAX1, YBX1, GRK6, HSP90B1, ERLEC1, ALG13, MPG, MAZ, SYTL1, MTRFR, IKZF1, TRMT112, S100A6, MT2A, ATOX1, HSPB1, TRAPPC2L, CD44, ANAPC11, RELB, GPCPD1, PTPN4, LINS1, METRNL, CALM1, COPB1, CD7, CXCL3, IFT25, RAB29, LBH, VMA22, SPOCK2, ZFP36L1, UBXN4, CREB1, ORMDL1, MPHOSPH8, CALM3, POLR1F, EPC1, EIF1AX, GLIPR1, EPM2AIP1, MRPS16, CUTA, CHTOP, LYRM2, FOSB, LYAR, BUD31, ACTB, ORMDL2, SPTAN1, KXD1, C19orf53, PPM1K, PRKX, POLR2A, NIBAN1, ENSA, VASP, SLC4A7, LYSMD2, TAF7, GPR65, TNFRSF14, GRPEL1, IL16, TMEM14B, THOC7, HAGH, TUSC2, PRELID1, TNFRSF1B, EFHD2, CHD6, FIS1, RNASEH2C, MAPK1, CDK17, OAS2, HCST, HLA-E, DNAJA1, KLF3, C2orf68, RGS1, XBP1, ITGB7, NMRK1, CDK11A, SUMO3, OSER1, MGST3, MZT2B, VSIR, RNF187, PHF20, ARHGAP9, SNX9, KIF2A, STX11, PFKFB3, SRP14, SMC3, TMEM59, CAP1, CCDC66, ANKZF1, BIN1, CD3D, RPLP2, GPSM3, CHURC1, PIM3, PTMA, PSMC4, RPL12, ISCA1, POLR1H, ZNFX1, KRTCAP2, ATP5ME, ITGB2, MT1F, RPA2, DBI, MED28, UBC, TIGIT, ARL6IP4, CIAO2A, UPF2, RBM8A, CHMP2A, MRPL57, COX6B1, LGALS1, GLRX, RFC1, CD3G, MTLN, FLOT1, TYROBP, SRSF4, MRPS33, PLK3, MYH9, IFI44, VPS28, UQCR10, CDKN1A, RGS10, CAMK4, EEF1A1, NME3, NR4A2, RBM38, RPL17, GYPC, DCAF7, COX5B, TSC22D3, UBB, SREK1IP1, C1D, RGCC, IFI16, SLA2, OSBPL8, BIRC3, IL27RA, UPF3A, SEPTIN1, EXOSC1, ATXN7, MLX, RNASET2, RNPEPL1, RNF138, PTPN22, VPS35, FOXP1, CHMP1B, GSTK1, MYL12B, SARAF, HIKESHI, SAFB, C19orf25, SNRNP40, VMP1, ARHGAP45, COXFA4L3, PSMA7, PAK2, AKIRIN1, NEDD8, ALKBH7, CITED2, DUSP4, NRBF2, SEPTIN7, BTN3A1, TERF1, MTHFD2, PSMA4, RPL37, CHMP4A, CD99, PPP1CA, NFE2L2, CREM, GSDMD, ANAPC16, MT-ND1, NFKBIA, SNRPG, SELENOH, BZW1, RNF145, MORF4L2, NDUFB3, NPC2, RPL7A, RBCK1, EML4, STAT1, HINT1, SH3KBP1, RPS18, SEC62, PMAIP1, PGAM1, LEPROTL1, REL, PLSCR1, POLR3GL, PSMC5, RASGRP1, RAB11A, JPT1, ARHGAP30, ARHGEF1, HNRNPA3, GSTP1, LST1, RNF168, NRDC, GBP5, PSMD11, RPS9, JAML, RASSF5, CCL2, CWF19L2, TSC22D4, PFDN1, CCL3, NSRP1, N4BP2L2, TUBA1A, G3BP2, PIK3R1, USF2, ARPP19, CLK1, TSTD1, ANKRD11, TXNDC17, CIAO2B, SNX17, STOM, NASP, PSMA5, TKT, GPR155, LTB, ZFP36, PTMS, SPAG7, TUT4, SP140, SSR2, SKP1, ITM2A, CPNE1, GIMAP5, S100A8, PURA, GOLGB1, LCP2, IDH2, PYHIN1, EIF3D, SNRPB, MGAT4A, GTF2I, ITM2B, TUBB4B, CCSER2, CHD3, IL2RB, LNPEP, RCSD1, LSM6, TSLIG1, ARPC1B, XPC, YWHAQ, TCF25, ITGAL, C11orf58, STAT3, RPLP1, CWC15, RAC2, FOS, MAPRE1, SIRAL2, IER2, RPS19, NOP10, SMCHD1, EHD4, COPE, BCL7B, TMBIM6, TM2D1, PDCD4, ITGAE, RTF1, NUDT4, TRAPPC6A, CRYZL1, KLRB1, PHYKPL, TMEM219, BRK1, GNG2, CXCR3, SERPINB9, GADD45B, RPL7, SF3B1, RBIS, VPS13C, RUNX3, PRMT9, SPOP, SRSF1, VBP1, GTF3A, OSTF1, FOSL2, KLF6, ASF1A, FAM50A, P2RY8, ANXA2, DR1, IFI6, TLE4, KDM6B, FAM204A, TENT5C, RAB8A, KDELR2, SATB1, NIPBL, CMC2, CBX3, MRPL43, MRPS11, SRSF9, HP1BP3, LDHA, CD8A, CD96, ZDHHC12, SON, PER1, C12orf75, MCL1, GZMA, MFNG, GIMAP6, ZPR1, ITFG2, TPM4, SUB1, UTRN, MRPS14, MRPL36, NDUFV2, RASGEF1B, ROMO1, LPXN, SMDT1, TRMO, C16orf54, PDCD6, JUN, CFLAR, RPS6KA3, MPC2, IRF7, TNIP1, RDH11, POLR2G, DPF2, BRD10, LY6E, HNRNPDL, YBX3, LAMTOR2, XRCC5, TMEM123, XAF1, MX2, CCL4, CYB5B, NMI, TMEM208, LMNA, CHMP5, CEP350, ID2, GOLGA7, CORO7, PDE4B, MT-ND2, EIF2S3, PFDN2, GATA3, PPP1R14B, ZNF75A, BCL2A1, EVI2B, NDUFB10, SNRPD2, NT5C, NDUFAF3, EXOC7, SCP2, PAFAH1B1, TGOLN2, CD63, ARL2, SNRNP200, APOL2, SMIM11, SSBP1, ARLN, SBDS, CYTH4, CKS2, FUBP1, LGALS3, PKM, TGFB1, DDX17, ATP5MJ, CTR9, PDCD5, FTH1, HLA-DPA1, C1orf122, TPST2, EIF2AK2, APPL1, TXNL1, ZNF22, DAD1, BRWD1, RIF1, SLC39A10, RBM26, NHLRC3, PRDX2, GSTO1, SRP9, DNPH1, ANKRD12, UBE2V2, TXN, SIPA1, ARF6, IFIT3, TM9SF3, BLOC1S2, CREBZF, ALOX5AP, RPL36AL, SOCS3, PCBP1, VKORC1, DOK2, SELENOK, TXNIP, HNRNPUL1, ANP32A, TMEM160, IFIH1, GTPBP1, BNIP3L, MAPK1IP1L, LARP7, NDUFB2, RNF19A, SUDS3, ATP5F1D, FBL, CMPK2, COX16, COX7C, NDUFB4, XRN2, HSPD1, AKR1A1, ERP29, DDX1, CMIP, CDK2AP2, ARID5A, PEBP1, MAP1LC3A, UPP1, PA2G4, IFI35, ARID5B, TPRKB, IFITM1, LPIN2, ATP5F1E, RPS4X, CNN2, POLR2L, PRXL2C, RPL5, SCAF11, ZNF148, SUMO2, CIRSR, ZFP14, CHST12, PTPRE, DDX3X, AIF1, KLRG1, GALNT11, CD164, DNAJB1, NOP56, SAMD9, ZBTB7A, DGKZ, RFTN1, GADD45GIP1, HNRNPK, HNRNPR, PASK, CTDNEP1, HELZ2, MACF1, DPY30, TPRG1, USP47, SLC20A1, VIM, SYTL3, CDKN2D, PCGF5, HDDC2, C1orf21, TZMP1, SLIRP, MICOS10, NDUFA2, WDR74, PTP4A1, GIMAP1, DCXR, SRRM2, HGSNAT, RNF139, MLLT3, ALDOA, TNIP2, CFAP97, TMEM258, APLP2, KCTD20, MSL3, TMOD3, RAB10, NMT1, MGAT1, NUCB2, POMP, TGFBR3, NUDT5, ATP5PF, PSME2, TMEM126B, SERP1, ZNF224, TGIF1, ERGIC2, ETS1, COX7A2L, ZNF101, CCDC59, MAP7D1, RAD23A, PSMB8, EIF5B, CSNK1A1, STAT5B, SYAP1, ZNF331, ARHGEF3, LUC7L3, PFDN4, ARF4, GPR183, LSM2, UBE2D2, SFXN1, EIF4G2, STOML2, NEMF, DNAJB9, CNIH1, WASF2, PDE3B, FKBP2, MYL12A, TAF12, EZR, MAFF, RPL18, C12orf57, TTC1, MTERF4, YPEL3, RPS27L, CSNK1G2, RRBP1, EMD, SUMO1, EIF4A2, POLR2J, SYNE2, IRF2BP2, IAH1, KRT10, GON4L, CBLB, SNAPIN, PABPC4, BSDC1, HSP90AA1, NDUFC1, GCC2, ENO1, RBM39, CSTB, CCDC88C, KMT2A, SRSF2, GADD45A, NINJ1, VPS13A, RAB27A, SH3BGRL3, HMGN3, CD58, JOSD1, PMEPA1, LAMTOR5, TPI1, CYRIB, GIMAP2, HSBP1, GTF3C1, NR1D2, ITM2C, XRN1, LYST, WDR83OS, PCM1, RPS21, SIK1, RPL10A, HLA-B, H4C3, NKG7, IRF1, SAMSN1, PPP2R5C, PRKAR1A, TRAPPC1, GNAI2, TRADD, PPIA, FAM53B, KRAS, PIGX, LSM3, JAK1, RNF5, ZC3H13, RPS8, SHFL, CORO1A, FGD3, DNMT1, PCMT1, DYNC1I2, PARP8, TSPO, NFKBIZ, DYNLRB1, IFI27L2, GNLY, BCAP31, GTF2H5, IL7R, NARS1, SH2D1A, RANBP2, PDE4D, UAP1, MPLKIP, HSH2D, SAMD9L, FASLG, ANP32B, KLRF1, PSMA1, REX1BD, TC2N, ZNF267, MRPS21, HLA-DPB1, SRSF5, CAPZA1, HLA-DRA, TAF1D, KPNA2, NUCB1, INSIG1, CEBPZOS, MYO1G, YIPF4, PRMT2, HMGB2, CHCHD10, TPM3, TSSC4, SRGN, DDX46, NOL7, GGPS1, GZMB, CHRAC1, BBLN, PNPLA8, PPP1R18, RHOC, FLT3LG, UQCRB, EVL, IL10RA, CEMIP2, DUSP5, TAF9, GMCL1, BTG3, RPL10, ZNF91, TMEM256, YPEL5, PPCS, DHPS, FKBP8, MCUB, CD300A, RPS3, HEXIM1, SAMD3, HSPE1, TYMP, CFL1, HIGD2A, YWHAH, PPP1R15A, ATF6B, SEPTIN9, BIRC2, ARL4A, METAP2, EIF4E, IER5, MRPS18B, ZFR, SF1, MBP, ATP6V1F, SOCS1, AURKAIP1, FBXL15, CD46, NENF, H2AZ2, REXO2, GGA2, EEF2, DNAJB6, ZNF292, MKNK2, RILPL2, ZC3HAV1, AUTS2, FNBP1, MIDN, MT1G, LITAF, BAZ1B, TCEAL8, B3GNT2, PSMB10, NAP1L4, IRF9, APOL3, SH3BGRL, CD8B, ATRX, CARD16, CD37, CHMP3, CGGBP1, IER3, CHCHD1, BLOC1S1, LAPTM4A, ERAP2, RPS4Y1, PSMD7, GIMAP4, ERICH1, SPATA13, SLC25A3, SRRT, NELFE, RESF1, ELL2, KGD4, C9orf78, MRPS6, PNRC1, SIVA1, HSPH1, STMP1, RPS24, TRIR, TNFSF10, TMEM134, SPCS2, APOBEC3G, POLR2K, SNX3, CBX6, YWHAB, PITPNC1, PPDPF, BIN2, S100A4, RNF126, APRT, CXCR4, DDT, GSPT1, RNF167, LRRFIP1, STRAP, ODC1, RPS2, MT-ND5, NDUFA8, ACTG1, ZNF106, RAD9A, NR4A3, MEA1, PSMG2, CXCL1, HIF1A, PSENEN, TOB1, CALR, CKLF, CTSD, PNKD, PIM2, RASGRP2, CCPG1, RCAN3, H3-3A, DCK, PCNP, COPS6, EIF2S2, SET, KLF13, ADD3, ARL6IP5, JMJD1C, YWHAZ, TUBA1B, TMEM230, FAM177A1, GPBP1, AGO2, MLLT6, FAM53C, FDPS, ORAI1, NDUFS2, DUT, SLFN5, COMMD3, RSRC2, CD59, TMEM179B, CBX7, CTSC, TNRC6B, CTSB, PLEKHA2, PSMC3, CST7, SNRPE, ICAM3, RHEB, CELF2, TALDO1, HSPA5, SHISA5, SSU72, COX7A2, TRIP11, PPP4C, S1PR1, HNRNPAB, C1orf56, IFITM2, TUBA4A, SLCO3A1, EIF4A3, CD48, AMD1, MAPRE2, TBCB, FYN, RPS27, CAPZB, ATP5MK, ZFAND5, NDFIP1, ABHD17A, DENR, FNTA, DIAPH1, SURF1, C14orf119, DNTTIP2, CD6, MRPS10, TAP1, CARD8, TMX4, RPA3, DDX5, ANXA5, SELENOM, DNAJC2, PRKCB, MRPL18, LDHB, SSBP4, OXLD1, COXFA4, CPNE3, DTX3L, SAT1, CD2, TNFRSF25, SP100, ZMAT2, RPSA, ARRDC3, PTPN7, TSPYL1, SORL1, DUSP10, HTATIP2, TRIM38, ZRANB2, BROX, HMGB1, TAX1BP1, MRPL55, KIF20B, BST2, BHLHE40, SPON2, RAB22A, TOP1, RARA, SMIM12, CSNK1D, THEM4, PARP14, PABPN1, ITGB1, HECA, CNOT6L, S100A10, SDHD, RAN, PYCARD, EPSTI1, LSM7, LYZ, SFPQ, ATP5PD, ZBTB20, FCGR3A, HBB, PPA1, F8A1, PHF3, ACAP1, MDM4, IFIT2, CD53, TMC8, ABCF1, DHX36, EIF3J, THOC2, ATRAID, AKAP9, MRPS18C, SUPT16H, UBE2S, DDIT3, ARPC4, RHOF, MAP2K3, EIF4A1, PLAC8, VPS4B, RASAL3, SEPTIN6, OAS3, NFKB1, GDI2, SIAH2, PYURF, PGK1, EEF1B2, YIPF5, FLNA, SH2D2A, LAMTOR4, SSNA1, RAD21, ZNF706, RPL7L1, ZBTB38, MARCHF7, NDUFC2, ZAP70, SOD2, HOPX, MAGED2, DBF4, SSR1, EIF4EBP1, CSK, SC5D, NUB1, PREX1, ERH, FOXN3, MRPS5, DNAJC19, TRIM22, UBALD2, LY9, AAK1, TRMT13, DDIT4, BTG2, RNF125, MZT2A, SOD1, PRKACB, UBL5, UQCRQ, DMAC1, HSPA9, IL32, CCDC85B, GMFG, CD83, NDUFA3, DNAJC8, PSMB9, PRR7, FKBP11, B2M, MRPL20, AKNA, RABAC1, FGFBP2, CALM2, IL1RN, SUSD3, PLP2, NUDCD2, GCHFR, PCMTD1, STK17B, KRCC1, CYBC1, PNISR, COX7B, ZFP36L2, PTPRCAP, CYSTM1, CDK6, MITD1, AZIN1, EMC6, CHD1, SMARCC2, KDM7A, ST13, LCK, SURF4, PHPT1, PNPT1, RSAD2, GOLGA4, HNRNPM, RALBP1, RBM3, VAMP5, NDUFAF8, EIF4B, FAM162A, LSP1, SEMA4D, NCK1, IDI1, SP110, NEU1, SNX6, TAPBP, CD27, CNPY2, TMA7, ITGA4, IFIT1, RABGAP1L, MRFAP1, FAM133B, KLF2, TRAT1, TRIM44, IL2RG, A1BG, SYNRG, ABLIM1, PHIP, RPL9, SEC61G, TIPARP, SPCS1, EDF1, ATP6V1E1, TANK, NLRC5, CTDSP1, HERPUD2, ERO1B, COMMD6, EOMES, ATP6V0E1, MX1, DEK, MYO1F, BIRC6, LAP3, SETD5, PTGES3, TOMM22, GABARAPL2, PPP1R16B, JAGN1, CRIP1, RIGI, GBP2, GRAP2, HNRNPF, NAE1, R3HDM2, AP2S1, MLEC, DCTN6, ATP1A1, TCEA1, PTGER4, ESD, CYBA, GAPDH, ADAR, YME1L1, CCAR1, PSMB2, ANKRD44, ATP5IF1, MRFAP1L1, RBX1, SPTY2D1, GTF2A2, ARHGAP15, SUN2, SERTAD1, CCDC91, IFRD1, LAGE3, LSM5, NSA2, NDUFS6, LMAN2, NMT2, ATP5MC1, CXCL8, CD47, TOB2, TGFBR2, ARAP2, SMIM29, BRI3, GABARAPL1, ANXA1, TBCD, DDX21, PTK2B, VAMP2, JMJD6, PLAAT4, MRPL33, ISG20L2, TMCO1, TINF2, PJA2, EAPP, NT5C3A, DGUOK, RER1, EVI2A, SNRPD3, LAMTOR1, TAGAP, OCIAD2, MAT2B, RPS19BP1, SLA, TPGS1, CHCHD5, RPL22L1, ATP2B1, COPS9, OASL, FYB1, RDH14, PAXX, RALA, GZMK, GBP4, ARRDC2, CCL5, PLEKHB2, RPS3A, RHBDF2, DPM3, RBBP4, NUDT22, PATL2, ATP5MC2, RPAP2, TBL1XR1, STAT4, CYCS, TSPYL2, MRPL41, ABHD14B, H3-3B, TMC6, MT1E, ARPC5L, RAP2C, PDCD7, SLC2A3, CARD19, ZNF276, SMAP2, ECH1, TPP1, PRR4, LUZP1, LAG3, ELOVL5, MRPS34, GIMAP7, SETD2, HNRNPA0, BLOC1S4, PSIP1, GPATCH2L, MSN, PRMT1, N4BP1, TBCA, SLC7A5, RASSF1, BAG1, SMAD7, APOL6, TRIM69, PTS, PARP9, TBC1D10C, CCNH, SMIM26, MDH1, WAS, PSME4, PGLS, IDS, CDC37, PSMB6, METTL5, OTULIN, COMMD8, NCBP2AS2, MT1X, MYADM, ZBTB43, HNRNPD, PSME1, GABARAP, HERC6, UBE2I, NSMCE1, CFDP1, TRIM56, SIRT2, USE1, NELL2, NICOL1, HNRNPA1, CYTIP, STAG2, PSMB1, TIMP1, LIMD2, ZNF638, NANS, RPS7, PTP4A2, SLC71A1, TLE5, REEP5, COX6A1, RPS6, TNFAIP3, BAX, RPL13, CCDC69, OGT, KDM5A, JTB, DNPEP, POLR2B, PFN1, RSL1D1, CASP1, PRDX1, SYTL2, BANF1, PABPC1, CASP4, KTN1, FUS, ZNHIT1, WIPF1, MATK, TMBIM1, HNRNPC, IFIT5, COPZ1, MYCBP2, PRDX6, IFNG, YARS1, FGFR1OP2, ARL6IP1, GTF2B, SRI, NOSIP, ISCU, MRPS12, CMSS1, TMSB10, MIEN1, KLRD1, SAT2, CTSW, IQGAP1, XPA, NAA38, B3GAT3, ARHGAP4, FYRD1, SRSF6, PHB1, IL1B, RNF181, IFNGR1, PPP1R7, METTL23, SLC3A2, COX8A, NDUFB7, APBB1IP, JUND, SIGIRR, NFATC2IP, IMP3, TRA2A, HINT2, ADD1, FTL, RAC1, S100A9, MAP3K2, CLDND1, PDE7A, WTAP, CMC1, VPS36, GBP3, DNAJC1, HERPUD1, NAA50, POLD4, DRAP1, ZNF33A, RAB8B, CD55, PBX4, EIF3K, NDUFA13, RBPJ, SMIM7, BTN3A2, USP36, CD69, GCLM, TTC14, U2SURP, NDUFB1, CCR7, PRF1, PPP1CB, NDUFS5, COX14, THYN1, ATP5MF, MRPL14, RALGAPA1, NOP58, UBE2L3, PDCD2, RBL2, S100A11, FCER1G, OAT, AKAP13, MARCKSL1, RPL23, NCOR1, DDX24, ARPC3, GNG5, GBP1, ARHGAP25, RPL3, OARD1, TRAF3IP3, CSRNP1, CD3E, EIF1, SCAMP2, TAGLN2, PRPF6, RBM6, CDC42SE2, ATP5MC3, RPS5, ANKRD36C, TLE3, OCIAD1, OPTN, BTG1, CCM2, POLR2I, CLEC2D, CXCL2, GLO1, COA1, EIF3L, TTC39C, EEIG1, GZMM, JAK3, RHOH, NUDC, SKIL, CLEC2B, GNL3, HLA-F, MICOS13, PHF1, MT-CYB, ELOC, CDC25B, PSMD4, PET100, AIMP1, POLR2J3, SDCBP, CCDC107, GNAS, RRP7A, MTIF3, DUSP1, TIMM8B, ZKSCAN1, KPNB1, JUNB, MEAF6, SNRNP27, OAZ1, ISG15, PLEK, IVNS1ABP, PPP1R12A, NDUFB5, RIPOR2, PIK3IP1, ATP1B3, NECAP2, TUT7, HNRNPH1, TMEM50A, TIMM17B, RAP2B, CDC42, TUBB, BRD2, ITK, PSMD13, STK17A, UGP2, PDIA3, SERF2, HBP1, INTS6, CLNS1A, CD52, PRNP, MYL6, RGS2, EXOSC8, EPB41, AIP, VTI1B, ACTR3, NSD1, UBE2A, OAS1, NDUFA1, CCDC28A, SKAP1, BCAS2, ZNF394, VDAC3, PLEKHJ1, THRAP3, B4GALT1, DYNLT3, RPL4, HLA-DRB1, MRPL52, CELF1, RPL15, DUSP2, RSBN1L, PRR13, GZMH, BAZ1A, CCND3, ARL4C, MYLIP, SLC25A6, LSM10, STUB1, PIN4, TADA3, SYF2, DNAJC7, SLC38A2, PHF11, COQ10B, RPS16, FAAP20, UFC1, UCP2, RACK1, ELOB, ZNF207, ETFB, MAP1LC3B, GPR171, PDAP1, SDHA, PDCD10, PCSK7, HERC5, CDC26, ABRACL, CCDC90B, HSPA8, DARS1, NFATC2, MIDEAS, RNF213, STAT5A, APOBEC3C, ZC3H12A, MIF, METTL26, BPTF, LBR, ETF1, CCNL1, HLA-A, LRP10, ZCRB1, PRR5L, ZNF24, NR3C1, HSP90AB1, COX17, IFI44L, NXT1, WDR54, SENP6, ILK, PSMA3, ATM, AHNAK, SLC35E1, SPTBN1, PTPRC, NDUFS8, CIRBP, STMN3, RSRP1, PHLDA1, NUCKS1, SEC11A, CAPN2, GPR132, F2R, UBXN1, EIF6, MRPL34, UBE2J2, EIF5, UBE2L6, DDX18, FAM174C, CXCL5, MAT2A, ANKRD36, NDUFA6, ISG20, RPL38, RAP1B, SRSF7, SELL, CCND2, ARPC5, OST4, MAP3K8, RAP1A, ACTN4, MDH2, NUCLEOLIN, ANKRD49, ZBTB1, IRF3, SEPHS2, CACYBP, PARK7, CLIC1, TMSB4X, PHF14, ARGLU1, RPL6, APMAP, VAMP8, SAR1B, GNB2, PSMB3, IRF2, BRD7, IL4R, ZEB2, ANXA6, H2AZ1, PARP1
Column: 41467_2022_30893_MOESM8_ESM.xlsx-CD8T-Gene_symbol
Caption: MAST in each of the major cell types and their subcell types (Supplementary Data **5**)  Supplementary Data 5

Paper: PMC9174272 (part 6 of 10)
